Gene lists read by software from the paper's tables and supplementary files (Rummagene). Names were converted to human gene symbols, whatever the organism studied; row order is not kept.

Genes (21): GAD2 APP ESR1 GRIA3 CTNNBL1 LMO3 IL6 TRPC7 FYN FAM50A HTR2A CHRM2 ESR2 TACR1 CAMK2A MUC3B MAOA ALDH2 OPCML EEF2KMT CNR1
Column: v1.xml-Appendix_Table_2-Gene

Genes (6): DRD2 DRD4 DBH TPH2 LMO3 MAOA
Column: v1.xml-Table_3-Gene

Paper: PMC6650272
